Paper: PMC4532821
Source: Rummagene, which extracts columns of genes from supplementary tables. Genes are given as human symbols even where the study used another organism, and not in the table's order.

Column: BMRI2015-189638.nxml--Analyte
Caption: were detected in the serum of RRMS cases in remission and newly diagnosed MS (**Table 2**)  Cytokines and disease progression/stageIL-1αIL1βIL-1raIL-2RaP = 0.001IL-2IL-3IL4IL-5IL-7IL-8IL-9IL10IL-12p40P = 0.003IL-12 (p70)IL-13IL-15IL-16P = 0.01IL17AP < 0.0003IL17FIL-18IL21IL22P < 0.02* P = 0.007IL23P <0.0004IL25IL31IL33CCL2P < 0.00002CCL3CCL4CCL5CCL7P = 0.03CCL11CCL27P < 0.005CXCL1P = 0.02CXCL9CXCL10CXCL12IFN-α2INFγFGF basicG-CSFGM-CSFHGFLIFM-CSFMIFb-NGFPDGF-bbsCD40LSCFSCGF-bTNFαTNF-βTRAILP = 0.000002VEGF
Genes (11): CXCL1 TNFSF10 CCL7 CCL2 CXCL12 IL22 CCL27 CXCL9 IL17A MIF CCL3
